Paper: PMC2292238
Gene lists read by software from the paper's tables and supplementary files (Rummagene). Names were converted to human gene symbols, whatever the organism studied; row order is not kept.

Column: mmc2.xls-Table_S2-Cancer_genes
Caption: Document S2. Six Supplemental TablesLegends for Tables S1–S6 can be found in Document S1
Genes (9): CDK4, CDKN2C, EGFR, MDM4, MET, PDGFRA, PTEN, RB1, TP53
